Paper: PMC10269517
Source: Rummagene, which extracts columns of genes from supplementary tables. Genes are given as human symbols even where the study used another organism, and not in the table's order.

Column: spectrum.05163-22-s0001.pdf-2-Unnamed_0
Genes (14): BBS9, C12orf57, C2, C3, C4A, C5, C6, C7, C9, ID1, NUCLEOLIN, PLAC8, SUPT20H, TBL1XR1
